Paper: PMC5347768
Gene lists read by software from the paper's tables and supplementary files (Rummagene). Names were converted to human gene symbols, whatever the organism studied; row order is not kept.

Column: oncotarget-07-83270-s002.docx-0-ABL1
Caption: of 409 genes [23]. A detailed list of the genes studied is provided in **Supplementary Table S1**
Genes (39): ABL2, ACVR2A, ADAMTS20, ADGRB3, AFF1, AFF3, AKAP9, AKT1, AKT2, AKT3, ALK, AMER1, APC, AR, ARID1A, ARID2, ARNT, ASXL1, ATF1, ATM, ATR, ATRX, AURKA, AURKB, AURKC, AXL, BAP1, BCL10, BCL11A, BCL11B, BCL2, BCL2L1, BCL2L2, BCL3, BCL6, BCL9, BCR, BIRC2, BIRC3

Column: oncotarget-07-83270-s002.docx-0-BIRC5
Caption: of 409 genes [23]. A detailed list of the genes studied is provided in **Supplementary Table S1**
Genes (39): BLM, BLNK, BMPR1A, BRAF, BRD3, BRIP1, BTK, BUB1B, CARD11, CBL, CCND1, CCND2, CCNE1, CD79A, CD79B, CDC73, CDH1, CDH11, CDH2, CDH20, CDH5, CDK12, CDK4, CDK6, CDK8, CDKN2A, CDKN2B, CDKN2C, CEBPA, CHEK1, CHEK2, CIC, CKS1B, CMPK1, COL1A1, CRBN, CREB1, CREBBP, KNL1

Column: oncotarget-07-83270-s002.docx-0-CRKL
Caption: of 409 genes [23]. A detailed list of the genes studied is provided in **Supplementary Table S1**
Genes (39): CRTC1, CSF1R, CSMD3, CTNNA1, CTNNB1, CYLD, CYP2C19, CYP2D6, DAXX, DCC, DDB2, DDIT3, DDR2, DEK, DICER1, DNMT3A, DPYD, DST, EGFR, EML4, EP300, EP400, EPHA3, EPHA7, EPHB1, EPHB4, EPHB6, ERBB2, ERBB3, ERBB4, ERCC1, ERCC2, ERCC3, ERCC4, ERCC5, ERG, ESR1, ETS1, ETV1

Column: oncotarget-07-83270-s002.docx-0-ETV4
Caption: of 409 genes [23]. A detailed list of the genes studied is provided in **Supplementary Table S1**
Genes (39): ADGRA2, EXT1, EXT2, EZH2, FANCA, FANCC, FANCD2, FANCF, FANCG, FAS, FBXW7, FGFR1, FGFR2, FGFR3, FGFR4, FH, FLCN, FLI1, FLT1, FLT3, FLT4, FN1, FOXL2, FOXO1, FOXO3, FOXP1, FOXP4, FZR1, G6PD, GATA1, GATA2, GATA3, GDNF, GNA11, GNAQ, GNAS, GRM8, GUCY1A2, HCAR1

Column: oncotarget-07-83270-s002.docx-0-HIF1A
Caption: of 409 genes [23]. A detailed list of the genes studied is provided in **Supplementary Table S1**
Genes (39): CILK1, HLF, HNF1A, HOOK3, HRAS, HSP90AA1, HSP90AB1, IDH1, IDH2, IGF1R, IGF2, IGF2R, IKBKB, IKBKE, IKZF1, IL2, IL21R, IL6ST, IL7R, ING4, IRF4, IRS2, ITGA10, ITGA9, ITGB2, ITGB3, JAK1, JAK2, JAK3, JUN, KAT6A, KAT6B, KDM5C, KDM6A, KDR, KEAP1, KIT, KLF6, KMT2A

Column: oncotarget-07-83270-s002.docx-0-KMT2C
Caption: of 409 genes [23]. A detailed list of the genes studied is provided in **Supplementary Table S1**
Genes (39): ADGRL3, KMT2D, KRAS, LAMP1, LCK, LIFR, LPP, LRP1B, LTF, LTK, MAF, MAFB, MAGEA1, MAGI1, MALT1, MAML2, MAP2K1, MAP2K2, MAP2K4, MAP3K7, MAPK1, MAPK8, MARK1, MARK4, MBD1, MCL1, MDM2, MDM4, MEN1, MET, MITF, MLH1, MLLT10, MMP2, MN1, MPL, MRE11, MSH2, MSH6

Column: oncotarget-07-83270-s002.docx-0-MTOR
Caption: of 409 genes [23]. A detailed list of the genes studied is provided in **Supplementary Table S1**
Genes (39): MTR, MTRR, MUC1, MUTYH, MYB, MYC, MYCL, MYCN, MYD88, MYH11, MYH9, NBN, NCOA1, NCOA2, NCOA4, NF1, NF2, NFE2L2, NFKB1, NFKB2, NIN, NKX2-1, NLRP1, NOTCH1, NOTCH2, NOTCH4, NPM1, NRAS, NSD1, NTRK1, NTRK3, NUMA1, NUP214, NUP98, PAK3, PALB2, PARP1, PAX3, PAX5

Column: oncotarget-07-83270-s002.docx-0-PAX7
Caption: of 409 genes [23]. A detailed list of the genes studied is provided in **Supplementary Table S1**
Genes (39): PAX8, PBRM1, PBX1, PDE4DIP, PDGFB, PDGFRA, PDGFRB, PER1, PGAP3, PHOX2B, PIK3C2B, PIK3CA, PIK3CB, PIK3CD, PIK3CG, PIK3R1, PIK3R2, PIM1, PKHD1, PLAG1, PLCG1, PLEKHG5, PML, PMS1, PMS2, POT1, POU5F1, PPARG, PPP2R1A, PRDM1, PRKAR1A, PRKDC, PSIP1, PTCH1, PTEN, PTGS2, PTPN11, PTPRD, PTPRT

Column: oncotarget-07-83270-s002.docx-0-RAD50
Caption: of 409 genes [23]. A detailed list of the genes studied is provided in **Supplementary Table S1**
Genes (39): RAF1, RALGDS, RARA, RB1, RECQL4, REL, RET, RHOH, RNASEL, RNF2, RNF213, ROS1, RPS6KA2, RRM1, RUNX1, RUNX1T1, SAMD9, SBDS, SDHA, SDHB, SDHC, SDHD, SEPTIN9, SETD2, SF3B1, SGK1, SH2D1A, SMAD2, SMAD4, SMARCA4, SMARCB1, SMO, SMUG1, SOCS1, SOX11, SOX2, SRC, SSX1, STK11

Column: oncotarget-07-83270-s002.docx-0-STK36
Caption: of 409 genes [23]. A detailed list of the genes studied is provided in **Supplementary Table S1**
Genes (39): SUFU, SYK, SYNE1, TAF1, TAF1L, TAL1, TBX22, TCF12, TCF3, TCF7L1, TCF7L2, TCL1A, TET1, TET2, TFE3, TGFBR2, TGM7, THBS1, TIMP3, TLR4, TLX1, TNFAIP3, TNFRSF14, TNK2, TOP1, TP53, TPR, TRIM24, TRIM33, TRIP11, TRRAP, TSC1, TSC2, TSHR, UBR5, UGT1A1, USP9X, VHL, WAS

Column: oncotarget-07-83270-s002.docx-0-WHSC1
Caption: of 409 genes [23]. A detailed list of the genes studied is provided in **Supplementary Table S1**
Genes (8): WRN, WT1, XPA, XPC, XPO1, XRCC2, ZNF384, ZNF521
